Paper: PMC7618224
Gene lists read by software from the paper's tables and supplementary files (Rummagene). Names were converted to human gene symbols, whatever the organism studied; row order is not kept.

Column: hcg-18-e005116-s001.pdf-2-Prioritised_Gene
Genes (24): HSPA4 YWHAE ACTN2 VTI1A PXN BAG3 SIPA1L1 ADPRHL1 RBM20 CWC27 WNT2 CDKN1A ERBB2 CAMK2D FBXO32 PDZRN3 PRDM16 IGF1R ZFPM1 CLCN6 CASQ2 MITF PROM1 MYO18B

Column: hcg-18-e005116-s001.pdf-5-Gene_s
Genes (34): CEP85L PTPMT1 AGBL2 PGAP3 SYNPO2L PRAG1 ADPRHL1 MMP11 C1QTNF4 ALPK3 MAPT KBTBD4 WDR73 POFUT4 ZBTB17 PXN DERL3 ADAMTSL3 NDST2 FAM180B SLC28A1 NDUFS3 CLCNKA C1orf167 LRRC37A2 SLC39A13 RAPSN PNMT TTN AGAP5 EPCIP CCDC141 KANSL1 STARD3

Column: hcg-18-e005116-s005.xlsx-Locus_Overview-Unnamed_22
Genes (34): ERI1 STARD3 CDKN1A HSPA4 DEFB136 STRN VTI1A FBXO32 MYO18B MITF SIPA1L1 SPTBN1 CASQ2 KANSL1 ACTN2 BAG3 CAMK2D CWC27 CLCN6 PLN PRDM16 PDZRN3 SYNPO2L IGFBP1 ZFPM1 SMARCB1 MTSS1 YWHAE IGF1R PXN PROM1 ADPRHL1 WNT2 RBM20

Column: hcg-18-e005116-s005.xlsx-Locus_Overview-Unnamed_23
Genes (14): ZFPM1 ACTN2 SIPA1L1 FKBP7 MYO18B EML6 CASQ2 CLCN6 PDZRN3 MYH7 TRARG1 SMARCB1 ERI1 NUDT13

Column: hcg-18-e005116-s005.xlsx-Locus_Overview-Unnamed_24
Genes (12): PDZRN3 FKBP7 PLN CMTM5 MFHAS1 MTSS1 PXN CAMK2D CASQ2 PROM1 STRN ACTN2

Column: hcg-18-e005116-s005.xlsx-Locus_Overview-Unnamed_25
Genes (12): PLN IGF1R CLCN6 FBXO32 PDZRN3 PXN CASQ2 POFUT4 CLCNKA PROM1 STRN FKBP7

Column: hcg-18-e005116-s005.xlsx-Locus_Overview-Unnamed_26
Genes (8): PROM1 FDFT1 PDZRN3 CASQ2 CLCNKA FKBP7 EML6 C1QTNF4

Column: hcg-18-e005116-s005.xlsx-Locus_Overview-Unnamed_28
Genes (22): IGF1R CWC27 VTI1A YWHAE WNT2 MYO18B PDZRN3 RBM20 FBXO32 ACTN2 CDKN1A PRDM16 ZFPM1 SIPA1L1 BAG3 PXN ADPRHL1 CAMK2D HSPA4 PROM1 MITF CASQ2

Column: hcg-18-e005116-s005.xlsx-Locus_Overview-Unnamed_30
Genes (38): ZFPM1 CELF1 FBXO32 KANSL1 ZNF592 MYO18B CLCN6 SYNPO2L CAMK2D TBX3 WNT2 RBM20 CDKN1A DEFB136 CASQ2 HSPA4 PDZRN3 HSPB7 PROM1 CWC27 ADPRHL1 MITF BAG3 MYH6 STARD3 STRN YWHAE SIPA1L1 CCDC141 IGF1R MTSS1 ACTN2 SPTBN1 PXN SLC35F1 PRDM16 VTI1A SMARCB1
